Paper: PMC9866684
Source: Rummagene, which extracts columns of genes from supplementary tables. Genes are given as human symbols even where the study used another organism, and not in the table's order.

Column: ijms-24-00919.nxml--Genes
Caption: real-time PCR (qPCR). The specific primers were designed to detect PRRSV and other genes (**Table 2**)  Primers used in this studyPRRSVBCL2L1CYCSCASP7CASP9ENSSSCG00000021203ENSSSCG00000000720GPER1β-actin
Genes (5): BCL2L1, CASP7, CYCS, GPER1, CASP9
